Paper: PMC12827103 (part 5 of 5)
Gene lists read by software from the paper's tables and supplementary files (Rummagene). Names were converted to human gene symbols, whatever the organism studied; row order is not kept.

Column: Table_8.xlsx-Sheet1-node2
Genes (1677): PPM1E, MAP3K6, PON1, ELOVL4, KRT23, TMEM52B, NHSL2, GDF9, PIF1, SNTN, TNS1, PLEKHH2, GP1BB, KRT7, ADAMTS9, RIPOR2, AZIN2, HSPB1, RGCC, KCNS3, GPR149, AHRR, MYO1H, OTUD7A, TPH2, PRKCH, TRPV6, PLIN3, NMI, PGBD5, RGPD1, RGS22, RALGPS2, LRRC17, DYSF, SP9, TBXAS1, RNF8, CALML4, SOD3, SLC5A6, RAB27A, TGFBR3, SLC8A1, KYNU, RFX6, IRF6, ZP4, EPS15L1, GDF3, CYP4A22, TENM1, CREB3L3, MAFG, TMOD2, PLAC9, KRT8, SMARCC2, REN, GPC1, PDGFD, NCAM2, PPARGC1A, SATB2, TMEM184A, RPL34, LRRC20, MPZL3, CHST3, SYNDIG1, LEPR, GGT5, PDZD2, MPDZ, VAMP7, FGL2, BMPER, RIT2, CILP, DNM1, ALB, WDR64, STIL, RNF128, CEL, CNGB1, TYRP1, HPDL, CD24, LAMB2, SLC6A15, PDE4DIP, PTGFRN, SPAG1, TH, MYORG, RPL27A, BATF, SLC39A12, SOWAHA, SLC4A5, PFKFB4, TNK2, TMEM170B, DDIT4, PLA2G15, PUM3, SGSM3, SYPL2, TMEM150B, LGR5, ASPNAT, ADAMTS10, TBC1D24, TNMD, RYR2, TSPAN13, RETREG1, TCF21, SST, TLX1, ITGAD, NKX2-1, MTUS1, FOXI1, LRRC32, ZNF608, CRISPLD2, SLC35G1, CBL, DNMT3B, FAXDC2, SNX10, SERGEF, IGF2BP1, PIANP, GFRA2, ST6GALNAC6, ORC1, FMOD, NDFIP2, STC1, KIF5A, COL9A3, HTR2B, CD99L2, RDH16, FGG, EGFLAM, NDUFB7, ITM2B, TFPI2, LANCL2, C1QTNF12, IGDCC3, NTN3, FBLN1, DNAJC6, PBX4, RANBP3L, KCNC2, RGS19, ENPP7, SGIP1, SOCS3, COL5A1, RAI14, HOXB5, ID2, TMEM98, EPCAM, PLCH1, MAK, DHRS12, TBC1D10A, STAT1, WDFY4, TNS2, PDZK1IP1, ALDH3B2, ME1, UBE2O, JMJD6, MBP, F13A1, SNX5, FN1, GRIA1, AKAP14, SLC7A3, TET1, LPO, KCNE4, GLRB, CLDN23, TICRR, RALB, CAMK2D, PCSK6, PTPRT, FBN2, ROBO4, PLEKHA7, CYP26B1, TMOD1, HTR1E, FKBP14, UROS, TAPBP, SYNPO, RBM47, PDE8B, SARDH, PDLIM5, GDF10, HENMT1, F5, LSAMP, SLC2A6, S100A11, MTHFD2, SUSD4, POLR3A, GJB5, PI16, SLC15A1, TMEM120B, FGB, PLCD1, PEA15, KCNQ3, PRKCZ, MGLL, PEX5L, CFAP221, STK4, HLA-DMA, RAPGEF4, PAG1, RUNDC3B, COL4A6, PROKR1, LENG8, CDYL2, COBL, TIE1, UNC93B1, LOXL1, GLB1L, PIEZO2, EPHA6, SLA2, SETBP1, FLRT3, LHFPL6, CNTNAP1, SCRN1, MBLAC2, FGF18, MYO1F, SPNS2, SCN9A, GALNT16, LRIG1, ENGASE, FNDC4, TRPC4, WDR17, SH3GLB2, UNC13C, OBSL1, FGF9, RIN3, ATP9A, GNG13, TRPS1, PKD2L1, UPB1, ACOT12, PLCL2, LY75, ENG, FGF12, SOBP, REXO1, UNC5D, CTHRC1, ULK1, PRR16, TBX2, CDH12, CALD1, CHST7, DBN1, CRABP1, TTC27, CCR5, CNN2, NPBWR2, DIAPH3, RSPO1, DOK4, MIMS2, DTHD1, BRCA1, CD40, CSF3R, MAGI1, CDKN3, SOX5, OVOL1, UCHL1, SOX14, ANKDD1A, TF, KCNH4, COL8A2, SRGAP3, ZBTB39, GALNT14, LRRN4, RBM44, MAP3K12, TCERG1L, ENTPD8, KIAA1210, KCNMB1, CLDN1, SLC6A11, EFHD2, MTMR9, HSPG2, ROR2, LINGO1, STAC, TAT, ISLR, NFXL1, WNT2, NPTXR, KYAT3, MAOB, TBXT, TSHZ3, CLTRN, COL26A1, INPP1, DCLK1, RSPO4, B3GNT7, KIF6, GABRA2, OPRM1, HTRA1, VLDLR, COL20A1, OTX2, PGRMC1, PLEK, KRT40, KCNV1, CROCC, TRIM71, ARHGAP29, SMAD6, NOCT, THSD4, COL6A3, SKI, TRIM69, MTCL2, GPT2, ZSWIM6, VGLL3, GJC2, EPHA7, HAUS1, INHBC, SERPINH1, PRICKLE2, SPRY3, KHK, TSHZ1, CTSS, SIX2, PTGS1, GGA2, LINGO2, SAG, DDX4, KCNG1, DCN, TBX18, FES, PTTG1IP, BCOR, LEUTX, RNF14, OSR2, PRRX1, RCAN2, MOCS3, EEF1A2, KLHL9, CDH11, PDZRN3, SEMA4C, B3GNT5, SSPN, DAPP1, MSX2, SH3BGRL2, PLTP, PLBD2, PROCR, DNAH1, STK17A, ICOS, SLC26A1, TMC5, GRIA3, FOXS1, MCOLN2, AGPAT4, SH2D6, RPS28, ANXA1, TRAF6, NDUFB2, GTSE1, NDRG4, TRAF3, COL6A1, CHST8, PLD4, NPTX2, SEMA3D, HOXB9, OSTN, HLX, DUSP5, GLIPR2, IMPG1, GPR27, NOBOX, LRRIQ1, PAX3, TNFAIP2, NGB, STAT4, MICAL1, CD36, SGPP2, SVEP1, SEPTIN8, MYCBPAP, NARF, UNC13D, EDN2, MAST4, DPT, ODAD2, LRRTM1, STAMBPL1, UHMK1, GLI3, DUSP28, MAMDC2, SMC1B, LIN28B, FBXO43, ZMYND10, IGDCC4, PCDH19, SLC2A9, FKBP10, TFAP2C, C1QTNF4, TNFSF13B, FAM171A2, DYM, PHOSPHO1, FKBP9, C1QA, POMC, S100A6, GAK, PLA2G10, LGSN, PRDM5, ITGA7, RERG, RGMB, UNC5A, RAD51AP2, TBCD, OLFM1, PAPOLG, XKRX, CHRD, CD80, PSIP1, MYOZ3, PLPPR3, AFAP1L1, NID1, GPAM, ZCCHC24, RLN3, LYVE1, MANEAL, ZNF618, RAB3IP, DAB2IP, CADPS2, MOGS, STING1, PIWIL1, ZNF423, GATM, RPL22, GRHL1, LASP1, NID2, CYP3A4, PICALM, MTUS2, STXBP3, TDRD12, MYC, TBX20, CENPO, VAV3, GCG, CKB, WNT10A, COL1A1, PIK3AP1, KCNK2, MET, ZNF362, EGR3, ZNRF3, VPS26A, GDNF, ARSI, TPTE, VAMP2, TNFRSF6B, CDH9, SKP2, IRF9, STON2, NOL4L, CH25H, MAFA, TAPBPL, GLI1, CRIP1, PAX9, AK7, RSPH3, ZNF831, PLK3, ROR1, PCOLCE2, RGL1, FADS6, SYPL1, RPL29, KANK1, PODN, TTK, BAIAP2L2, GAD1, CD38, POU3F1, ESCO2, SNX1, CDR2, FUT7, FMN1, MLNR, MYL9, ZNF469, IGFBP5, GDA, F8, ADAMTS6, TNNI1, PTPN13, RBM38, FAM181A, MYRF, KCNA10, MAN2A2, TPH1, TCEANC, KLHL41, LHX4, PDXK, LBP, SMAP2, SSTR5, KIFC3, KCNF1, SH3TC1, TNNT1, PMAIP1, ECRG4, MED8, PLVAP, MB, ITGA11, FOXG1, NR2F1, TTC6, TADA2B, CITED2, ACTN1, RUNX1, RNF169, NOS3, ITGA2B, RANBP17, XDH, TOMM34, VEGFA, KCTD14, RPL38, MOB3B, MYL2, MAP7, KSR2, FXYD6, ADAMTS19, GABBR2, BAIAP2L1, TANC2, ZC2HC1C, ERBB2, SSTR1, CRYM, PRIMA1, GRAMD2A, OPRL1, KANK3, TMEM59L, TMTC2, PNLDC1, GALR3, SHROOM4, GRIA4, ENO4, TMCC3, LPIN1, CEP85, MSX1, SLC67A1, NOS1, ZNF503, TMEM106C, MYT1L, KBTBD8, KCNH1, TMEM178B, CCNB1, TFAP4, SYT2, IFI30, PAX6, ZPLD1, FOXE3, PRRX2, GPR37, CCNE1, TSPAN10, NEFH, TENT5A, NPC1, HOXB3, SVOPL, TERT, S100A10, WDR44, SLC5A1, UVRAG, ARPC1B, SULT1C3, SRSF5, BOLL, TTC24, OGDHL, SPARC, HPGDS, ZCCHC17, LRRTM3, NHLH1, MNX1, MME, EHD2, TMEM150C, LHX8, SCN11A, RBP5, RRH, RNPEPL1, TNFRSF10B, ELAVL3, FJX1, RAB39A, KCNK3, PELI3, INO80D, NME4, TNN, SHTN1, DYNLT2, THBS2, FNDC5, TMEM132A, NYX, NOG, GRPEL2, SULT2B1, CLDN2, PTPRQ, SYT15, NCOA4, RPS15, HOXB4, PDE4B, HTRA3, ANPEP, ZIC3, SYBU, KIF26B, HS3ST4, LNPEP, SPNS3, RAB32, SPON1, SFT2D2, CACNA1C, TTC39A, ODF2L, SFRP5, STK10, SPECC1, TRIL, MYO5C, RPL37, CWH43, TNIK, PLBD1, PYROXD2, LZTS1, IGSF5, TPRN, BBS12, S100B, PPEF1, HAPLN3, SPATA6, MFGE8, MBD3, KIF24, NEDD4L, PDE9A, RHOV, PTHLH, NCAPG2, SLC7A5, FGFRL1, ITGA2, TRAF5, PCSK2, CDHR1, SPOCK2, PTPN5, NR5A2, PLD1, MLANA, NAV3, MBNL1, ADAMTSL1, PAQR5, GCNT1, FHOD1, TINAG, TXN, SUCNR1, GABRA5, C6orf132, TBR1, MYPN, SRPX2, CTSC, TAL2, SLC9A1, VDR, PRELID3A, ARSJ, NADK2, DAZL, SLC7A4, SPDYA, POFUT4, STAT6, CDKN2C, COL4A2, PPL, TFCP2L1, VOPP1, RUNX2, GYG2, ACOT9, PLLP, INHA, CCL26, GABRP, STARD4, LOXL4, TNKS, IFT88, POF1B, NTM, NAA50, PGM2L1, HUNK, FOXO1, MYLK, IDO2, PTBP2, USP37, CENPI, MYL6, NTN1, SLC16A4, RNF213, SNX22, TTC7B, TRH, IRS1, PEAK1, RGS16, TDRD6, LHX1, WFIKKN1, DENND2B, FSTL1, TDRD7, ASS1, RPE65, NUFIP1, TVP23A, RALGPS1, KRT5, PCDH12, TULP1, EMILIN1, TBPL2, ITGB7, IL31RA, NRXN3, IRF2, GLRA2, RIMBP3C, ADGRL3, SHC4, CCNF, VIPR1, SORBS2, SIM1, EXO1, TMEM72, MOGAT1, DGKH, NRP2, SLC66A1, CAVIN3, IL9, TTPA, ST8SIA6, MYRIP, PLD3, PDPN, KCNC4, PERM1, GPR62, KCTD7, MIER3, VWC2L, IGFBP7, NOS1AP, SERPINC1, NPAS3, SRXN1, VCAN, TACR1, COL8A1, RTKN, ACTA2, PTK7, RNF182, SYT17, LOXL2, PRKG2, GNRH1, OSBPL3, SORCS2, PRRG4, TMC7, GRIN2C, BBS10, MYCT1, TMEM130, RPS27, ADGRV1, RPS29, PDE6B, SLC26A7, SLC28A2, TNFRSF4, SLC30A8, CNDP2, ENPP3, SLC2A10, SCUBE2, CAVIN1, DMRTB1, FEZF2, SEMA3B, FGF8, NXPH2, EFHC2, HSD3B1, C4A, THEMIS2, IPMK, GLDN, RAB2B, EED, CRHR1, CD248, TINAGL1, NR2F2, SMAD7, ADAMTSL5, ONECUT3, GIP, TOPAZ1, SIGLEC1, FBLN2, PRDM16, FGF13, EPHB3, CHAC2, LRP4, LY86, CDK20, SRPX, RUNDC3A, RIC3, MASTL, ZBTB7C, MYT1, MOS, KRT14, SGPL1, PIK3R1, SGK1, TDRD5, SYCP2L, DNAI1, SELENOO, SLC10A2, CDH13, PTGDR, COL6A2, TENT5D, NCS1, MYOF, LAMA5, SDC1, PLEKHA6, PTGER2, SULF1, KCNK17, MYO5B, NCAM1, TUFT1, KRT17, ARHGEF5, FZD2, EFCAB5, GNA13, TSPAN4, FAT2, GPER1, MEI4, KIAA1755, PLA2G12A, RGS7BP, IRF2BP2, WAS, EZR, IGFBP4, CPAP, TTLL4, NMS, MGAT2, L3HYPDH, CHRDL1, METRN, RASSF1, GSTA4, TPM2, CRMP1, PRELP, MAN2A1, P2RY6, PER3, SLC38A1, CCN3, CMTM7, GREB1L, HIVEP2, CD34, VAT1L, WIF1, TCF7L2, RBP3, RBPJL, FGR, GBP1, KCNH8, GLUL, PPP1R17, LRP1, KMT5A, ILDR1, FABP3, RBP7, HPSE, CDC25A, YPEL2, PLA2G4F, NRAS, NECTIN3, RPH3AL, PLEKHA3, ITGB5, MIEF2, LHX2, MMP10, P4HA3, RYK, WBP1L, RASEF, MGAT4B, TEKT5, TAGLN, FLNA, NEUROD1, NPY1R, TWIST1, PPP1R1B, RAPGEF3, GABRE, WFDC2, HOXA5, ACSL3, DGKQ, VTN, OSMR, ITGB6, HMOX2, LRRC56, PFKM, TMEM119, ESPN, USHBP1, LPP, LRRC15, FOLR1, SHISA2, TMPRSS9, OPTC, MYOD1, COL1A2, RFNG, SNCG, PTPRN2, TRIM58, CFAP69, SGCD, SLC25A42, CCNI2, AP1S3, FBN3, CRTAC1, CDC20B, IKBKE, GHDC, SGMS2, WEE2, MMEL1, RPL35A, STRA6, RC3H2, LMOD3, TAC1, NRROS, PPP1R9B, SS18L1, TEKT1, TRIM54, MUC13, BMPR1B, NR4A1, DNAAF6, PARP3, MYL4, ELFN1, PLP1, TDRD9, MRAP2, CYP11A1, SLC1A6, RPL26L1, TRIM2, DDR2, FASN, HOXB6, SLC7A10, SORL1, RAB11B, TRPC3, FRMPD4, CSPG5, MATN3, ORC2, RIPOR3, TGFB3, CD8B2, MST1R, MYH7B, NLK, TP73, DNAH5, IL4, ANKRD27, MSRB3, MYO3B, PRPH, CKAP4, PLA2G4B, RXFP2, LRRC72, LGI3, ECT2, MCM10, P2RY1, SLC1A2, STAB2, PABPN1L, MTCL3, SHISA4, TRPC6, TOM1L1, IL17RD, TECTA, USH1C, CXCR4, ADAMTS2, UST, EPHA10, WNT16, GOLGA3, SHE, SPTLC2, HDAC4, SEMA3A, MSI2, HOMER2, SLC22A2, SEMA6A, ISL1, MEF2C, NUP98, ZNF512, F2RL2, IL10RA, TCN2, FLRT2, CENPM, CCDC77, MMP11, SOX10, SLC25A40, COL5A2, TRPA1, RGMA, NTNG2, C12orf75, SPTLC3, LRP3, SHANK2, SLC39A14, SOX6, EIPR1, DLGAP1, ENTREP1, TMEM171, UNCX, OGFOD3, SLIT2, CTSK, GABRA4, GPR137C, NTSR1, SSX2IP, SALL4, HSD17B3, HGFAC, CASP6, RAB34, LRRC38, DMRT1, GGNBP2, CYP17A1, MGAT5B, HIC1, VWA5B2, PRR5, GAS2, SLC12A5, VWA5A, SMOX, FZD1, FSHB, CCNO, RAB21, ESR1, MC3R, SFTPA1, THY1, PSD3, LHX6, SERTAD2, DHRS11, CLTCL1, LAMC3, SLC24A3, MTCL1, SLC16A6, KCNJ11, SLC4A2, MLPH, SLC5A5, CREB5, TBC1D14, JAZF1, RHOQ, CDK8, RBM20, SLC37A2, TMPRSS2, LRIT2, FBN1, CD2, RAB4A, LRRC1, SYTL2, HOXC9, GRM3, PTGS2, PCDH7, GMNN, TDRD15, IRX2, WFDC1, RPS24, ZEB1, ADAMTS5, MAL2, ACSL4, SPO11, NMU, GLI2, PODXL2, COLGALT2, RBPMS2, ACTG2, CNTN6, SFTPC, RIPOR1, SNX16, WDR27, CBFA2T3, PRSS23, ZFP36L2, GMFB, ADAMTS15, PLXDC2, PGM5, ASZ1, GAP43, PCDH9, WNT9A, SVOP, GRHPR, UPK1B, RASSF6, MAPKAPK3, KCNIP2, NLRC3, GABRB3, RNF207, H2BK1, MMP9, KCNIP4, PTGDS, KCNJ6, KCNMA1, EDEM2, NCKAP5, ZNF302, ELN, PLS1, SLC4A1, MYH11, KCNE3, LOXL3, SFRP4, ENO2, MEIOC, QSOX1, LCAT, HABP2, TCF24, MED13L, CHD4, DHRS3, IRF4, CABLES1, RAB19, SMYD1, COL21A1, DOP1A, SNTA1, HOXC8, VRK1, ENTPD2, STAB1, FANCB, PDZRN4, KCNAB1, FGA, RAD51B, CRYBB3, TOP1, NELL2, TRPM1, NRBP2, NMNAT3, DNAI2, MTURN, FBLN5, TGFB1, NR1H4, TBX4, TGM4, NIPAL1, EPHB1, TDRD1, SEMA3F, ASB9, FAM169A, SYNDIG1L, MARCKS, PAPPA2, CYP19A1, OPN3, FIGLA, SLC46A2, CUZD1, SGK3, ARHGAP44, EVA1C, NHERF4, CD83, LBX2, NUP210L, CAPN8, CCL19, TBXA2R, KRT18, VPS9D1, STK35, LITAF, CFAP44, RORC, TENM3, RPS25, TIPE3, TPCN1, MYOCD, H1-10, HPSE2, RAB35, SLCO4C1, FGF16, BTG4, NSG1, RALY, FAM20C, HIVEP3, POMT2, SCD5, SV2A, NBEA, RGS3, STC2, NEK6, CA9, HS3ST1, CALHM2, RARRES2, RPS17, UGT8, TUBB3, USH2A, CHST15, DLK2, MYBPHL, CLCN4, STK39, FST, PABPC1L, FOXO3, FHIP1A, FGF20, GNAQ, PACRG, FBXO15, XK, ADAMTSL2, NEIL3, HHATL, ICOSLG, WDR47, SFN, FOXP1, PCOLCE, MUC4, ELMO3, STXBP5, MN1, SYT9, MFAP5, PLEKHG4, LVRN, CALU, GAS6, STK31, POU2F3, RBL2, HTR2C, IER5L, RFLNA, CALML3, GRP, ENPP1, GPD1L, BCAT1, SLC30A10, ELOVL3, UAP1L1, TAFA2, KCNT2, CRYGN, DNAH8, PTGER4, PPP1R3B, SH3YL1, TIMM13, LHX3, TGM2, TP63, TAS1R1, COL4A1, PCDHGA2, SEMA4G, SCD, CUBN, RORB, UNC93A, LRMDA, SI, PALM2AKAP2, CACNA2D2, COL3A1, LDLR, TIMP2, LAMC1, GRIA2, SYT7, FMNL2, CDK6, DEPTOR, TGFBI, SLC27A3, RNPC3, PLXNA2, PIK3R3, GRIP2, MAP6, TRADD, CTSB, TNFSF11, NR4A3, MED26, CLTC, TMEM255A, LRRC8C, UBA52, NPW, CDO1, HECW1, GYS2, TOX3, KIF23, DGAT2, NKAIN4, PCDH15, STBD1, ABCB1, RIMS1, GNAZ, AURKA, FRMD6, TET2, PYROXD1, SELENBP1, SLC6A6, SLC17A9, TNFRSF11A, ZPBP2, GRIK2, TRAPPC11, NEUROD4, RTN2, DAB2, SOX9, GRIN2B, RYR3, GPX7, CLDN15, SYT10, RNF152, APOA1, CCL4, RLBP1, SHCBP1, IQGAP2, TAGLN2, CA7, LMOD1, FA2H, TESC, COL25A1, SCARF2, SYT14, GATA3, KIF26A, TBC1D13, BRINP1, KCNH2, BASP1, NTRK2, FNDC3B, DYNC1I1, TNFSF15, CFAP74, KCNQ1, DYNC1LI1, HAS3, NIPAL4, MMP13, SLC18B1, UBASH3B, PDLIM7, KCNJ4, CORIN, DNMT1, UBE2J2, ELAVL2, HRG, HOXC10, RNF144B, TRABD2B, GNAO1, SGO1, GABRG3, NKX2-3, KCNK12, KRT80, CNOT4, ZP3, PAPSS2, RPS21, KCNK4, P3H1, MKX, NLGN3, IL2RG, ITPKA, DOCK4, ESRP2, NKX2-5, SNAP47, MST1, CMKLR2, OLFML3, VSX2, TIGAR, SYT1, TSPAN1, CPXM1, NEXN, LARP4B, SMOC1, SCG2, HIF1AN, SOX4, NANOG, NFIC, LRRC34, LTBP2, TLE4, ST6GAL1, PHYH, GRN, PKHD1, RND2, PLCD3, CSGALNACT1, CAMK2B, SGK2, GNS, INHBB, HS3ST3A1, IGSF10, GJB6, ST8SIA2, SUSD1, EVI2A, MCF2L2, RIOK3, PANX1, OTOF, RAD51, RAMP2, WNT5B, ZP2, DLK1, HUS1, UMOD, TRPC5, KLHL20, SCN5A, GRK7, TMEM63A, FHOD3, MSANTD3

Column: Table_9.docx-0-Gene
Genes (12): CDKN1B, RPS6KB1, PTEN, CTNNB1, AKT1, RBL2, MTOR, ETNK1, MAPK8, CCN4, FOXO3, PCYT1A
